Paper: PMC9105576
Source: Rummagene, which extracts columns of genes from supplementary tables. Genes are given as human symbols even where the study used another organism, and not in the table's order.

Column: ijms-23-05257.nxml--Gene_Symbol
Caption: 1.2 with a p value < 0.1 and their associated miRNA are displayed in **Table 1**  Identification of differentially abundant proteins and miRNA in salivary exosomes in the Discovery group. The protein–miRNA pairs are listed in the same rowLEG1AMY1ABPIFA2CA6PGK1DPP4SBSNPIGRCSTBSPRR3CRABP2FABP5YWHAZDMBT1
Genes (14): CA6, DMBT1, YWHAZ, C6orf58, PIGR, BPIFA2, AMY1A, CRABP2, SPRR3, CSTB, DPP4, PGK1, SBSN, FABP5
